Gene lists read by software from the paper's tables and supplementary files (Rummagene). Names were converted to human gene symbols, whatever the organism studied; row order is not kept.

Genes (546): ABCC8, ACER1, ACKR1, ACR, ACRBP, ACTN2, ACTN3, ADAM11, ADAM7, ADAMTS13, ADAMTSL1, ADAMTSL2, ADCY10, ADGB, ADPRHL1, ADRA2B, AGAP3, AIPL1, AJM1, AK5, ALB, ALOX12B, ALX1, AMHR2, AMZ1, ANGPTL7, ANKRD13B, ANKRD24, ANKRD7, APC2, APCS, AQP6, ARHGEF15, ARL4D, ARMC5, ASB16, ASIC2, ASIC4, ASPDH, ASXL3, ATOH8, ATP2B3, ATP4B, AVPR1B, B4GALNT4, BAHCC1, BAIAP3, BARHL1, BCAN, BIRC7, BPIFB2, BRICD5, BSND, C10orf95, C11orf42, C16orf82, C1orf94, C6orf52, C7orf33, C8orf74, CA6, CABP7, CABYR, CACNA1B, CACNA1I, CACNG2, CACNG3, CACNG4, CACNG5, CADM4, CALCR, CALR3, CAMK2B, CAMKK1, CAMKV, CASKIN1, CASR, CBLN4, CCDC13, CCDC154, CCDC182, CCDC197, CCDC28B, CCDC63, CCER1, CCKAR, CCKBR, CCL19, CD19, CD274, CD52, CDH15, CDH22, CEACAM19, CECR2, CFAP210, CFAP91, CHRNA2, CHRNA4, CHRNB2, CHRND, CLCN1, CLDN19, CLPS, CLRN1, CMTM5, CNBD2, CNGA4, CNPY1, CNTFR, CNTNAP5, COL20A1, COL26A1, COMMD5, CPLX2, CPLX3, CPNE5, CPNE6, CPNE7, CRYGC, CST4, CST8, CTRC, CXCL10, CXCL11, CXCL9, CYP17A1, CYP1A2, CYP2D6, CYP2W1, CYP4F22, DACT2, DCHS2, DCT, DHDH, DHRS7C, DLG2, DLGAP3, DLX2, DMRTA2, DNAAF8, DNAH10, DNAH5, DOC2A, DOK6, DPP6, DPYSL5, DRC12, DRD2, DSCAML1, DUSP26, DYNLT2, ECEL1, EFR3B, ELF5, ELSPBP1, ENDOV, ENHO, EPCIP, EPM2A, EPO, EXD3, EXTL1, F2, FAM178B, FAM217A, FBN3, FBP2, FBXL18, FBXO24, FCER1G, FEV, FGF17, FGF23, FGF6, FHAD1, FLRT1, FNDC5, FOXH1, FOXN4, FRMPD4, FRRS1L, FSD2, FTCD, FUT9, FXYD4, GABRA3, GALNT9, GARIN1B, GARIN4, GAS2L2, GATA1, GATA4, GBP5, GBX1, GCK, GDNF, GFAP, GH2, GHRHR, GJA8, GLI1, GLP1R, GNAZ, GOLGA6L2, GOLGA7B, GP9, GPC2, GPR12, GPR18, GPR183, GPR45, GPR6, GPX5, GRIN2C, GUCA1A, GZMB, HAP1, HAPLN2, HCLS1, HCN2, HCN4, HHLA1, HOXC11, HOXC12, HPCA, HRC, HRG, HRH3, HSD11B1L, HTR1E, HTR3B, HTR3C, IDO1, IFITM10, IFNA2, IFNB1, IFNL1, IGF2BP1, IL17C, IL1RAPL1, IL25, IQCF1, IQCN, IQSEC2, ITGA2B, JPH3, KCNA1, KCNA4, KCNA6, KCNAB1, KCNG4, KCNH3, KCNH5, KCNH6, KCNH7, KCNIP3, KCNJ5, KCNK16, KCNK4, KCNK7, KCNS2, KCTD19, KDM8, KIF1A, KIF6, KIF7, KLC3, KLHDC8A, KLHL1, KLHL31, KLK2, KLK3, KLK4, KNDC1, KPLCE, KRT24, KRT73, KRT74, KRT78, KRT81, KRT83, L3MBTL1, LAMP3, LAX1, LCN12, LDB3, LHX1, LHX4, LILRA4, LRP2, LRP3, LRRC45, LRTM2, LTF, LY6G6C, LY96, LYLDT1, LYZL4, MAGEB3, MAGEC2, MAP6D1, MAPK15, MAPK4, MAPT, MASP2, MAT1A, MATN1, MATN4, MBD3L1, MBLAC1, MESP2, MMD2, MMP24, MMP9, MOBP, MORN1, MOV10L1, MPL, MPP2, MRAP, MRO, MROH2B, MYADML2, MYH6, MYL7, MYO15A, MYOD1, MYOM1, MZB1, NDOR1, NDST4, NEUROD4, NGFR, NKD1, NKX2-1, NKX2-5, NLRP8, NODAL, NPAS1, NPAS3, NPC1L1, NPPB, NPR3, NPTX1, NPTXR, NR6A1, NRAP, NTRK3, NUTM1, OBP2A, OBSCN, OBSL1, ODAD4, OGDHL, OPCML, OPN4, OPN5, OPRM1, OPTC, OR2K2, OR51B2, OR5L2, OTUD7A, OXT, P2RX2, PADI1, PAEP, PAGE5, PAX3, PDHA2, PDYN, PERM1, PGR, PHKG1, PHYHIP, PI3, PIANP, PKLR, PKP1, PLAC9, PLEKHG4B, PLK5, PLSCR1, PNLDC1, PNLIPRP1, PNMA3, PPP1R17, PPP2R2C, PRKACG, PRKCG, PRMT8, PRND, PRODH2, PRR22, PRSS53, PTH1R, PTPRT, PURG, QRICH2, RAET1E, RASGEF1C, RBP3, RBPJL, RD3, REEP2, REG3G, RGS11, RHBDD3, RHBDL3, RHBG, RHCG, RHO, RIBC1, RND2, RNF151, RPGRIP1, RTP3, RYR1, S100A12, S100A8, S100A9, SASH3, SAXO5, SCTR, SERHL2, SERPINA10, SERPINA4, SEZ6, SFRP5, SFTPC, SH2D5, SHISA7, SHOX2, SIGLECL1, SLA, SLAMF9, SLC12A1, SLC13A4, SLC1A7, SLC22A7, SLC25A18, SLC25A41, SLC25A47, SLC26A1, SLC27A5, SLC28A1, SLC30A2, SLC5A10, SLC6A15, SLC6A5, SLC9A5, SLIT1, SLITRK2, SMTNL2, SNCB, SNCG, SNTA1, SNX32, SOAT2, SORBS3, SOX15, SOX2, SPAG8, SPATA21, SPATC1, SPEF1, SPRR4, SPSB4, SPTBN4, SRARP, SRMS, SRRM4, SRY, ST8SIA5, STH, STMN4, SUN5, SYP, SYT15, TAS1R1, TBX6, TBXT, TENM2, TEX101, TEX44, TGM5, THAP3, TIGD5, TLE6, TMC1, TMEM151B, TMEM198, TMEM207, TMEM225, TMEM239, TMEM40, TNFRSF17, TNFSF13B, TNN, TNP1, TP53TG5, TREH, TRIM50, TRIP12, TRPM3, TRPM5, TRPV5, TSNARE1, TSSK1B, TSSK6, TTC21A, TTC6, TTC9B, TULP1, UGGT1, UPB1, USHBP1, USP29, VCAM1, VENTX, VRTN, VSX1, VWA3A, VWA5B2, WDR38, WFDC13, WFDC8, WFDC9, WIPF3, WNT7B, WNT8A, WSCD2, ZAN, ZC3H12B, ZCCHC13, ZFHX2, ZFHX4, ZFP2, ZMYND10, ZNF324B, ZNF396, ZNF696, ZNF821, ZNF99, ZSCAN2
Column: Table_2.xls-Sheet1-MEbrown_module
Caption: among different clusters’ modules (Figure 2E). The interesting module gene list was presented in **Supplementary Table S2**  Click here for additional data file

Genes (239): AASS, AFF4, AGFG1, AKT2, ALCAM, AP2A1, ARHGAP1, ARHGEF12, ARIH1, ARSB, ATF2, ATP2C1, ATP5PF, ATXN2L, BAGE, BLZF1, BTNL2, C5orf24, CACUL1, CANX, CCR7, CD27, CD38, CD79A, CDC42BPB, CDK9, CDS2, CEPT1, CFL1, CHST3, CLIC1, CLIP1, CLTC, CMIP, CNOT3, CNOT4, COBLL1, COPA, COPB2, CXXC1, DAPK3, DDHD1, DEFB108B, DICER1, DIP2B, DNAJC10, DNAJC21, DOCK4, DOCK9, DR1, DYNC1H1, DYRK1A, EIF4G2, EIF5A2, ELK4, ENGASE, ERI1, EVI2B, FAF2, FBXW8, FHIP2A, FKBP8, FNDC3B, FOXK2, G3BP1, GJA4, GMEB2, GPATCH2L, GPR180, GTPBP10, H1-4, H2BC14, H3C11, H4C13, HCFC1, HEY1, HGSNAT, HIP1R, HIPK1, HS3ST3A1, HSD17B12, IKBKG, IL10RA, ITGB1, KAT6A, KIAA1549, KRT40, KRTAP3-2, KRTAP3-3, KXD1, LATS1, LIMD2, LIMS1, LMAN2, LRP1, LRRC41, LRRC58, LRRC59, MAN1A2, MBD2, MCFD2, MDM2, MED13L, MED24, MED25, MEX3C, MIDN, MPIG6B, MSI2, MT2A, MTA2, MTHFD1L, MTHFD2, MTSS2, MZF1, NAA30, NBAS, NCDN, NCLN, NDUFB3, NEK6, NF2, NME7, NPC1, NSD1, NUS1, OLFM2, OR10C1, OR11A1, OR14J1, OR2B3, OR2J3, OR2W1, OSBPL10, PACS2, PAFAH1B2, PDE4DIP, PDZD11, PGAM5, PGD, PGM3, PIK3C2A, PLA2G7, PMS1, PNOC, PNRC2, POLR2A, POLR2J, POLR3E, POMK, PPP1R2, PPP3R1, PRKACA, PSMB2, PTMA, PTPN1, PTPN11, PURB, R3HCC1, RAB11B, RAB3GAP2, RAB6A, RABEP2, RAC1, RAP2B, RASGRP1, RBKS, RBM34, RCBTB1, RHOA, RHOT2, RING1, RNF187, RPL41, RPLP2, RPS14, RPS17, RTN3, SCARF1, SEC24D, SEC63, SETD5, SETD7, SF1, SGMS1, SLAMF7, SLC10A7, SLC30A7, SLC7A1, SMG5, SNTB2, SOX18, SPANXB1, SPRY3, SPSB3, SPTAN1, SPTBN1, SRCAP, SRSF4, SSR1, STAC, STK4, TAF10, TLN1, TMED3, TMEM165, TMEM39A, TNKS2, TOR1AIP1, TRIM5, TSC22D2, TTBK2, TTLL4, TWF1, UBA6, UBALD1, UBR4, USP22, VPS52, VPS53, VWA1, WHR1, WNK1, YME1L1, YTHDC1, YWHAH, ZBTB12, ZC3H18, ZC3H7B, ZMYM2, ZMYM5, ZNF208, ZNF28, ZNF417, ZNF460, ZNF620, ZNF626, ZNF665, ZNF746
Column: Table_2.xls-Sheet1-MEgreen_module
Caption: among different clusters’ modules (Figure 2E). The interesting module gene list was presented in **Supplementary Table S2**  Click here for additional data file

Genes (6): CCR7, CXCL10, CXCL9, IDO1, MMP9, VCAM1
Column: Table_5.doc-0-Unnamed_0; Table_5.doc-1-Unnamed_0; Table_4.doc-0-Unnamed_0; Table_6.doc-0-Unnamed_0
Caption: IDO1, and CCR7 out of the 106 co-DEGs remained after selection (Figure 2B and **Supplementary Table S5**)  Click here for additional data file

Genes (318): ACE2, ACKR1, ACKR4, ACP5, ADA2, ADAMDEC1, ADGRG7, ADGRL4, ADH1B, ADM, AIM2, APLNR, ARHGAP9, ARMCX1, AXIN2, BANK1, BCL2A1, BEST4, C11orf96, C16orf54, C1QA, C1QB, C1QC, C1R, C1S, C1orf162, C1orf54, C3, C5AR1, CA4, CALHM6, CASP5, CAVIN2, CCDC102B, CCDC69, CCL11, CCL18, CCL19, CCL2, CCL21, CCL8, CCR2, CCR7, CD160, CD163, CD19, CD27, CD274, CD38, CD3D, CD52, CD79A, CD8A, CDA, CFH, CFHR2, CFP, CHGA, CHGB, CHI3L1, CHRDL2, CHST11, CLCA4, CLDN5, CLEC4A, CLIP4, CLMP, CMPK2, COL15A1, COL3A1, COL6A3, COLEC12, CORO1A, CP, CPA3, CPNE5, CPNE8, CRYAB, CSF2RB, CSF3R, CST7, CSTA, CXCL10, CXCL11, CXCL12, CXCL13, CXCL6, CXCL9, CYP4X1, CYRIA, DDX60, DHRS9, DOCK10, DOCK8, DOK3, DPEP1, DUSP5, EGR2, EID3, EMP3, ENPP2, ENTPD1, EOMES, EPB41L3, EVI2B, FCER1G, FCGR3B, FCMR, FCN1, FCN3, FCRL5, FDCSP, FGL2, FGR, FNDC1, FOXQ1, FPR2, FRMD6, GAPT, GBP1, GBP2, GBP3, GBP5, GCG, GCNT3, GIMAP4, GIMAP6, GIMAP7, GMFG, GNLY, GPC6, GPR171, GPR18, GPR183, GREM1, GUCY1A1, GUCY1B1, GZMB, H1-2, HCAR3, HCK, HCLS1, HCST, HHEX, HLA-DMA, HLA-DMB, HLA-DPA1, HLA-DQA1, HLA-DRA, HLX, HPGD, HS3ST3A1, IDO1, IFIT1, IFIT3, IGLL5, IGSF6, IL10RA, IL18R1, IL21R, IL6R, IL7R, INMT, IPCEF1, IRX3, ISG20, ITGA4, ITGAL, ITGAM, ITIH5, ITK, ITM2A, JAM2, KLHL6, KLRB1, LAG3, LAMP3, LAPTM5, LAX1, LCP1, LGR5, LILRB2, LRRK2, LSP1, LTF, LUM, LY96, MAB21L2, MADCAM1, MALL, MCC, MEOX1, MGAM, MILR1, MMP10, MMP3, MMP9, MMRN1, MNDA, MPDZ, MPEG1, MRC1, MRGPRF, MS4A1, MS4A7, MXRA5, MYOT, MZB1, NCF2, NCOR2, NIBAN1, NKG7, NKX2-3, NMU, NPTX2, NR3C1, NXN, OGN, OLFML1, P2RX5, P2RY10, P2RY13, P2RY14, P2RY8, PCDH17, PCDH19, PCOLCE, PI3, PKIB, PLA2G7, PLAAT4, PLEKHO1, PLEKHO2, PNOC, PPP1R16B, PPP1R18, PRF1, PRKAR2B, PROK2, PRR16, PSMB9, PTGDS, PTGFR, PTPRC, PTPRCAP, PTPRM, PTPRR, PYHIN1, RAB31, RAC2, RAI2, RARRES2, RASGRP1, RASSF2, RBMS1, RCSD1, RFTN1, RGS2, RHOH, RIPOR2, ROBO1, RSAD2, S100A12, S100A8, S100A9, SAMD9L, SASH3, SBSPON, SCG2, SECTM1, SELL, SERPINB3, SERPINB7, SERPINF1, SERPING1, SETBP1, SLA, SLAMF7, SLC26A3, SLC2A3, SLC6A14, SLFN11, SPARCL1, SPI1, SPIB, SPINK5, SST, ST3GAL1, TCEAL7, TCF21, TCF4, TLR1, TLR2, TLR8, TM4SF20, TMEM119, TMEM163, TMEM45A, TMEM47, TNFAIP6, TNFRSF17, TNFSF13B, TNIP3, TOX2, TPK1, TPSB2, TSPYL5, TWIST1, UBE2E2, VCAM1, VIP, VNN1, VNN2, XDH, ZC3H12D, ZCCHC24, ZNF304, ZNRF3
Column: Table_3.xls-UC_vs_Adenoma-Unnamed_2
Caption: and adenoma in GSE4183 (332 DEGs down-regulated and 12 DEGs up-regulated in adenoma samples) (**Supplementary Table S3**)  Click here for additional data file

Genes (159): ABCA12, ACKR1, ACKR4, ADA2, ADAMDEC1, ADGRG7, ADTRP, ALDH3A1, ANXA10, APOL1, APOL3, BATF2, BLID, BTN3A3, C19orf81, C1QA, C1QB, C4BPB, CALHM6, CASP1, CCL11, CCL19, CCL21, CCL23, CCR7, CD19, CD27, CD274, CD38, CD52, CD70, CD72, CD79A, CEL, CFAP263, CGREF1, CHI3L1, CKB, CKMT2, CLDN18, CLDN8, CMPK2, COL23A1, CPA3, CPNE5, CTTNBP2, CXCL10, CXCL11, CXCL9, CYP2C18, CYRIA, DUOXA2, EGR2, EPHX4, ESM1, EVI2B, FAM3B, FBXO43, FBXO6, FCER1G, FCMR, FGR, FLRT3, GBP1, GBP2, GBP3, GBP5, GCKR, GGH, GPR18, GPR183, GZMB, GZMM, HCLS1, HLA-DMA, HLA-DMB, HLA-DPA1, HLA-DQB1, HLA-DRA, HSPA4L, IDO1, IGK, IGLL5, IGSF6, IL10RA, IL24, INSC, IPCEF1, IRF1, ISG20, ITM2A, IYD, KYNU, LAG3, LAMP3, LAX1, LGR5, LTF, LY96, MAST1, MEP1B, MGAM, MMP12, MMP9, MMRN1, MZB1, NLRC5, NOS2, OGN, P2RX5, P2RY10, PCDH19, PI3, PKHD1L1, PLA2G7, PLAAT4, PNLIPRP2, PNOC, PSMB9, RASGRP1, RNF128, RNF215, RPL39L, RSAD2, S100A12, S100A8, S100A9, SAMD9L, SASH3, SATB2, SECTM1, SERPINA3, SERPINB3, SERPINB4, SERPINB7, SLA, SLAMF7, SLAMF8, SLC6A14, TAP1, TCIRG1, TMEM163, TNFRSF17, TNFSF13B, TNIP3, TPSB2, TRIM22, UBE2L6, VCAM1, VIP, VLDLR, VNN1, VSIG1, WARS1, WNT8A, XDH, ZNF623, ZNF850, ZNRF3
Column: Table_3.xls-UC_vs_CRC-Unnamed_2
Caption: and adenoma in GSE4183 (332 DEGs down-regulated and 12 DEGs up-regulated in adenoma samples) (**Supplementary Table S3**)  Click here for additional data file

Paper: PMC6554330
